Paper: PMC3599673
Source: Rummagene, which extracts columns of genes from supplementary tables. Genes are given as human symbols even where the study used another organism, and not in the table's order.

Column: 2041-1480-3-18.pdf-4-Genes; 2041-1480-3-18.nxml--Genes
Caption: based on centrality scores. The most central genes (the genes ranked among the top **1**)  Centrality score rankings of genes related to fever and vaccine networksDIL1BTNFHSPA1AIL6IFNGNFKB1IL8CD8AIL2MEFVMAPK1POMCCD4IL10CSF2IL7RERVWE1APCMC4RIL1R1TLR2
Genes (21): APC, CD4, CD8A, CSF2, CXCL8, ERVW-1, HSPA1A, IFNG, IL10, IL1B, IL1R1, IL2, IL6, IL7R, MAPK1, MC4R, MEFV, NFKB1, POMC, TLR2, TNF
